Paper: PMC9888432
Gene lists read by software from the paper's tables and supplementary files (Rummagene). Names were converted to human gene symbols, whatever the organism studied; row order is not kept.

Column: fcell-10-1096899.nxml--Protein
Caption: members. Thus, we have listed diseases associated with each of the TMED proteins in **Table 1**  Diseases associated with individual TMED family proteinsTMED1TMED2TMED3TMED4TMED5TMED6TMED7TMED9TMED10
Genes (9): TMED7, TMED6, TMED2, TMED5, TMED10, TMED4, TMED9, TMED3, TMED1
